Paper: PMC6849327
Gene lists read by software from the paper's tables and supplementary files (Rummagene). Names were converted to human gene symbols, whatever the organism studied; row order is not kept.

Column: 12977_2019_494_MOESM4_ESM.docx-0-Gene_Name
Caption: human cellular RNAs. Aside from a few housekeeping transcripts, the cellular genes (Additional file **4**)  Additional file 4: Table S2. Complete assay panel
Genes (27): APOBEC3F APOBEC3G BCL2 CD28 CDK13 CDK7 CDK9 CEBPB EGR1 ELL EP300 EZH2 HDAC5 HTATSF1 IFNA1 IRF9 KAT2B MATR3 NFATC1 NFKB1 NFKBIA PAPOLA RBM8A SAMHD1 SLFN11 STAT1 TRIM5

Column: 12977_2019_494_MOESM4_ESM.docx-0-Gene_Name_1
Caption: human cellular RNAs. Aside from a few housekeeping transcripts, the cellular genes (Additional file **4**)  Additional file 4: Table S2. Complete assay panel
Genes (31): BCL6 CASP3 CCR5 CCR7 CD38 CD4 CD44 CD69 CTLA4 CXCR4 FAS GAPDH GATA3 IFI16 ITGAE LCK POLR2A PPIA PRMT6 PSIP1 RORC RPS6KA3 SF3B2 SLC16A6 SUV39H1 TCF7 TGFB1 TIGIT TNFRSF8 TRA YY1
